Paper: PMC11946899
Gene lists read by software from the paper's tables and supplementary files (Rummagene). Names were converted to human gene symbols, whatever the organism studied; row order is not kept.

Column: 41417_2025_Article_879.nxml-Table_1-Gene
Genes (11): CD44, EGLN3, HAS1, HAS2, HAS3, MYC, POU5F1, PTGS2, SLC2A1, TBP, VEGFA
